Paper: PMC12572180
Source: Rummagene, which extracts columns of genes from supplementary tables. Genes are given as human symbols even where the study used another organism, and not in the table's order.

Column: 41523_2025_815_MOESM2_ESM.xlsx-sv_AFR-Supplementary_Data_1a_Short_variant_mutations_associated_with_African_ancestry; 41523_2025_815_MOESM3_ESM.xlsx-sv_EAS-Supplementary_Data_1c_Short_variant_mutations_associated_with_East_Asian_ancestry; 41523_2025_815_MOESM4_ESM.xlsx-sv_EUR-Supplementary_Data_1d_Short_variant_mutations_associated_with_European_ancestry; 41523_2025_815_MOESM5_ESM.xlsx-sv_SAS-Supplementary_Data_1e_Short_variant_mutations_associated_with_Southeast_Asian_ancestry
Genes (286): PDGFRA, MAP2K1, IKBKE, CDK8, EMSY, FGF10, CCND2, TERT, FLT1, ABL1, PRKAR1A, VEGFA, MED12, CARD11, FH, H3-3A, ARFRP1, MYCL, SYK, BCL2L2, PTEN, CDKN1B, ARAF, IKZF1, JAK2, SOX2, PARP3, TET2, SMAD4, CSF1R, ERG, PBRM1, BRCA2, RNF43, RAD51D, FGF19, CUL3, ERBB4, FGF12, CCND1, GNAS, DDR2, NOTCH3, FGFR4, RET, AR, PTPN11, CBFB, GNA13, RAD52, SMAD2, MSH6, PDCD1LG2, BTK, PRKN, GATA4, NBN, DIS3, SOX9, KRAS, IRS2, BCL2L1, AKT2, NRAS, CDK6, RARA, GATA6, MAP3K13, MUTYH, TNFAIP3, DAXX, MEF2B, GSK3B, ERBB3, SMARCB1, HSD3B1, IDH1, KMT2A, CD79B, FOXL2, PPARG, LYN, RPTOR, ZNF217, BRD4, KIT, CD79A, SDHB, ATR, AURKA, QKI, SUFU, FLT3, JUN, CYP17A1, NF2, CHEK1, ARID1A, CDK4, BTG1, EGFR, BCOR, NOTCH1, FGF23, MAP3K1, ERRFI1, CCNE1, AXIN1, MDM4, LTK, NF1, RBM10, IRF2, PTCH1, PRDM1, SMARCA4, IDH2, BCL2, SPOP, KEAP1, MEN1, MRE11, MLH1, IGF1R, VHL, MTOR, TIPARP, MCL1, AMER1, FUBP1, CREBBP, SPEN, CUL4A, CTCF, XPO1, FGF14, GABRA6, RAD51, BARD1, CIC, SMO, AXL, FANCG, ROS1, AKT1, CHEK2, DDR1, SDHC, SDHA, EPHB4, REL, INPP4B, RAC1, FANCC, NFKBIA, MAP2K2, DOT1L, ESR1, PIK3CA, TP53, NFE2L2, FGFR3, FGFR2, ERBB2, MERTK, FGF4, TEK, KDR, CD274, PIK3C2B, CTNNA1, TSC2, GID4, PAX5, HGF, CDC73, TNFRSF14, SOCS1, MAP2K4, PMS2, MYC, FAS, AURKB, CDKN1A, TYRO3, EPHB1, BCORL1, CDKN2B, ALOX12B, KDM5A, GRM3, MKNK1, CEBPA, CCND3, PRKCI, BCL6, PALB2, SDHD, PIK3C2G, PIK3R1, RICTOR, ATM, CTNNB1, JAK3, FGF3, IRF4, SF3B1, XRCC2, ACVR1B, RB1, ZNF703, RAD54L, CBL, NTRK1, TENT5C, CDH1, NTRK3, BRAF, CDKN2C, MDM2, CDK12, TGFBR2, MET, HNF1A, MST1R, PARP2, STAT3, POLD1, KDM5C, GATA3, EZH2, ALK, NOTCH2, PIK3CB, ASXL1, PARP1, POLE, RAF1, GNA11, NKX2-1, FGFR1, AKT3, FBXW7, CDKN2A, KDM6A, EPHA3, KEL, MYCN, BRIP1, MYD88, APC, MPL, NPM1, TBX3, HRAS, PPP2R1A, STK11, DNMT3A, BRCA1, EP300, FGF6, STAG2, ERCC4, ATRX, JAK1, FANCA, NTRK2, U2AF1, RAD51C, WT1, BAP1, CASP8, FLCN, SETD2, MITF, PDGFRB, SRC, TSC1, GNAQ, MSH2, KLHL6, PDK1, RAD51B, FANCL, SNCAIP, CRKL

Column: 41523_2025_815_MOESM6_ESM.xlsx-cn_AFR-Supplementary_Data_2a_Tumor_somatic_copy_number_alterations_associated_with_African_ancestry; 41523_2025_815_MOESM7_ESM.xlsx-cn_AMR-Supplementary_Data_2b_Tumor_somatic_copy_number_alterations_associated_with_Indigenous_American_ancestry; 41523_2025_815_MOESM8_ESM.xlsx-cn_EAS-Supplementary_Data_2c_Tumor_somatic_copy_number_alterations_associated_with_East_Asian_ancestry; 41523_2025_815_MOESM9_ESM.xlsx-cn_EUR-Supplementary_Data_2d_Tumor_somatic_copy_number_alterations_associated_with_European_ancestry; 41523_2025_815_MOESM10_ESM.xlsx-cn_SAS-Supplementary_Data_2e_Tumor_somatic_copy_number_alterations_associated_with_Southeast_Asian_ancestry
Genes (285): MAP2K4, SYK, RAD51D, ASXL1, CCND3, GNA13, SDHA, PDCD1LG2, CTNNB1, ERBB4, RICTOR, SF3B1, CDKN1A, FGF4, CARD11, RBM10, SOX9, TERT, NPM1, MKNK1, EPHB4, AKT1, CUL4A, CTNNA1, ROS1, PPP2R1A, ALK, MCL1, POLD1, TET2, KMT2A, PDGFRB, FUBP1, SETD2, QKI, AKT2, SMO, FGFR3, PRDM1, SDHB, BRIP1, BAP1, MED12, LTK, NFKBIA, ZNF703, CTCF, BTG1, PTEN, GATA6, PPARG, EMSY, BRAF, AXL, CDH1, PIK3C2B, ERBB2, MAP2K2, CCND2, ALOX12B, PARP1, MDM2, CD79A, KDM6A, ABL1, IRS2, NTRK1, KEAP1, STK11, MET, KEL, FANCL, CDC73, GATA3, SMARCA4, IKBKE, FAS, NF2, PRKAR1A, HNF1A, IRF2, RB1, RAD51C, RET, DIS3, FLCN, TYRO3, MTOR, IRF4, REL, MAP2K1, SPOP, LYN, TEK, PIK3C2G, FGFR1, CDKN2B, SUFU, SOX2, RNF43, CYP17A1, IDH1, CUL3, NOTCH2, ATRX, NOTCH1, SPEN, FGF6, ERG, PTPN11, FGF12, INPP4B, PTCH1, TSC1, SMARCB1, CDKN2A, PIK3R1, ARAF, CD274, PBRM1, POLE, HSD3B1, FGFR4, PDK1, MRE11, FGF10, MYCN, FGF14, RAF1, SNCAIP, PRKN, EGFR, BRD4, MYC, MAP3K1, CEBPA, MSH6, GRM3, U2AF1, FOXL2, AXIN1, BCL2L1, CSF1R, EP300, PRKCI, CBL, PARP2, GNAS, TGFBR2, KLHL6, BCOR, ARID1A, SDHD, EZH2, NFE2L2, FANCC, CCNE1, RAD54L, CDK8, PIK3CB, DDR2, TBX3, VEGFA, WT1, ERBB3, AURKA, CREBBP, RPTOR, JAK2, MPL, NBN, CIC, RAD51B, DOT1L, DAXX, RAC1, SOCS1, GNA11, TSC2, GID4, ZNF217, RARA, EPHB1, ATM, JAK3, CDKN2C, DNMT3A, KDR, BCL6, DDR1, MERTK, XRCC2, STAG2, CRKL, ACVR1B, TNFAIP3, BCORL1, FBXW7, CHEK2, NF1, ARFRP1, GNAQ, MYCL, ERCC4, FANCA, MST1R, CASP8, IKZF1, MEN1, BARD1, AR, FLT3, GSK3B, CDK4, BTK, ESR1, TENT5C, ATR, CD79B, PMS2, FGF3, KRAS, FANCG, SRC, MITF, BCL2, NTRK2, EPHA3, NTRK3, PAX5, MUTYH, MYD88, AURKB, HGF, FLT1, PALB2, APC, MLH1, VHL, GATA4, CBFB, JAK1, ERRFI1, BCL2L2, MDM4, FGF23, RAD52, NRAS, PARP3, TNFRSF14, FGFR2, H3-3A, SMAD4, CDKN1B, BRCA2, XPO1, FGF19, KDM5C, KIT, CCND1, TIPARP, GABRA6, STAT3, TP53, AMER1, IGF1R, BRCA1, MSH2, PDGFRA, CHEK1, CDK12, SDHC, SMAD2, MEF2B, RAD51, CDK6, FH, AKT3, NOTCH3, IDH2, PIK3CA, HRAS, KDM5A, MAP3K13, JUN
